Paper: PMC10339196
Gene lists read by software from the paper's tables and supplementary files (Rummagene). Names were converted to human gene symbols, whatever the organism studied; row order is not kept.

Column: mmc1.pdf-4-DYRK1A
Caption: Supportng informaion
Genes (6): XPA, EHD4, POLH, CDA, CCND1, DYRK1A

Column: mmc3.xlsx-GO_terms_enrichment-Unnamed_4
Caption: Table S2
Genes (5): GTF2H3, GTF2H5, XPC, GTF2H4, GTF2H2

Column: mmc3.xlsx-GO_terms_enrichment-Unnamed_9
Caption: Table S2
Genes (5): POLH, ERCC5, DYRK1A, GTF2H1, ERCC3

Column: mmc3.xlsx-GO_terms_enrichment-Unnamed_10
Caption: Table S2
Genes (7): ERCC5, OPN1SW, GTF2H1, BDKRB2, KIN, ERCC3, ATF7IP

Column: mmc3.xlsx-GO_terms_enrichment-Unnamed_11
Caption: Table S2
Genes (9): TFB2M, HNRNPR, EPO, ERCC5, NAP1L3, ATF7IP, RHBDD1, ERCC3, GTF2H1

Column: mmc3.xlsx-GO_terms_enrichment-Unnamed_12
Caption: Table S2
Genes (9): POLH, VPS72, EYS, RBFOX2, ENC1, EHD4, TLR3, ATF7IP, RNASE7

Column: mmc3.xlsx-GO_terms_enrichment-Unnamed_13
Caption: Table S2
Genes (7): RAD9B, MMS22L, RHBDD1, KIN, SYT2, DYRK1A, NAP1L3

Column: mmc3.xlsx-GO_terms_enrichment-Unnamed_14
Caption: Table S2
Genes (6): MMS22L, ATF7IP, TNFRSF1A, DIS3L, RAD21L1, SOAT1

Column: mmc3.xlsx-GO_terms_enrichment-Unnamed_15
Caption: Table S2
Genes (5): CDH5, RAD9B, VPS72, RAD21L1, AEBP2
